Paper: PMC6548765
Source: Rummagene, which extracts columns of genes from supplementary tables. Genes are given as human symbols even where the study used another organism, and not in the table's order.

Column: 11010_2019_3516_MOESM1_ESM.docx-0-Gene
Caption: Supplementary material 1 (DOCX 872 KB)
Genes (22): GPX4, GAPDH, GSTA1, NFE2L1, NFE2, GPX2, GSTO1, CYP1A1, GCLM, NFE2L2, GSS, GPX1, OXSR1, HMOX1, GSTK1, CAT, GCLC, KEAP1, NQO1, SOD1, GSR, ACTB

Column: 11010_2019_Article_3516.nxml--Gene_name
Caption: The effects of PMA + IFNγ on the expression of genes that related to Nrf**2**  Effects of 5-CQA and 3,5-diCQA at Concentration of 0.2 mM on Modulation of Transcription of Genes in Redox Signaling in PMA + INFγ treated Caco-2 Cells after 4 hPMA + INFγKEAP1NFE2L2NFE2L1GCLCGCLMSOD1GPX2GSSGSR
Genes (9): NFE2L2, NFE2L1, KEAP1, GSR, GSS, GPX2, GCLM, GCLC, SOD1
